Paper: PMC4511946
Source: Rummagene, which extracts columns of genes from supplementary tables. Genes are given as human symbols even where the study used another organism, and not in the table's order.

Column: v1.xml-Table_3-Genes
Genes (9): ARCN1 CDK5R2 COCH DEUP1 GLB1L3 STOX2 WNT9B ZKSCAN7 ZNF132
